Gene lists read by software from the paper's tables and supplementary files (Rummagene). Names were converted to human gene symbols, whatever the organism studied; row order is not kept.

Genes (21): IRAK4, INHBA, BIRC3, STAT2, SOCS3, ITGA4, TICAM1, CDKN1A, RELA, SOS2, NFKBIE, RELB, PIK3CA, NFKB1, MAP3K8, STAT5A, MAPK10, MAPKAPK2, PAK1, TRAF2, NFKB2
Column: 41598_2022_Article_13396.nxml--ID; 41598_2022_Article_13396.nxml--Gene
Caption: pig cells also led to identification of common up-regulated and down-regulated genes between species. 8**2**  Orthologs of upregulated and downregulated DEGs among HIEC cells infected with PDCoV, NHBE cells infected with SARS-CoV-2, and IPEC cells infected with SADS-CoVMAPKAPK2ITGA4PIK3CAMAPK10NFKB1CDKN1ANFKBIEINHBATRAF2RELAPAK1BIRC3MAP3K8NFKB2IRAK4STAT2SOS2STAT5ASOCS3TICAM1RELB

Paper: PMC9189807
